Paper: PMC10904577
Gene lists read by software from the paper's tables and supplementary files (Rummagene). Names were converted to human gene symbols, whatever the organism studied; row order is not kept.

Column: Table_4.xlsx-Sheet1-Shared
Genes (166): SLC46A3, ZNF385D, ACSL5, AADACL3, SLC22A31, H1-2, MAPK8IP2, FA2H, SRD5A1, APMAP, EFNB2, AOX1, TLCD2, PXMP2, ALCAM, FADS1, HAO2, TMPRSS11E, ACOT2, ACSS2, SLC25A20, AGPAT1, PNLIPRP3, IRX6, PNPLA3, EMILIN3, CLSTN3, AWAT1, NTAN1, LRG1, TMEM97, PLA2R1, FADS2, PON3, SLC25A35, MGST1, C1orf122, TLCD1, ZNF117, ERV3-1, ACO1, HACL1, ALDH6A1, AWAT2, AR, SGPP2, DHCR7, TMEM164, ACSBG1, CALML3, UNC5B, MSMO1, TMEM91, FAR2, BCKDHB, ECHDC1, DHCR24, ALDH1A1, PSAPL1, MUC1, GK5, PLIN5, ACSL1, FITM2, SOAT1, PCTP, AACS, IDH1, ELOVL3, RTN4, DGAT2, ACSL3, H2AC6, ALOX15B, THRSP, ZNF43, SOX9, WNK2, ME1, CIDEA, PKIB, MVD, ACADM, FOXC1, PMVK, NUS1, PEX16, ACSM3, NSDHL, CLMP, MYEOV, PPARA, FABP7, KRT17, HLCS, ADTRP, CHP1, TMBIM6, DHDDS, SLCO4C1, FBP1, TLCD4, OSGIN2, REEP6, DGAT2L6, SGK2, PPARG, SEC14L6, ST6GALNAC4, APOC1, TRIM2, RDH11, TTC38, APOE, PM20D1, LY6E, ACAT2, INSIG1, ACAA2, PLIN4, SERPINE2, DDIT4, PECR, ZNF91, PLAAT3, BCAT2, CYP39A1, SAA1, GPT, RARRES1, LPIN1, PLIN2, HMGCS1, MSRB1, TSPAN6, GPD1, CYP27A1, CYB5A, CYP4F8, HSD11B1, AGPAT3, GLDN, PLA2G7, PDZK1, UBIAD1, FAXDC2, SEPTIN11, SELENOP, ADCK1, GNPAT, CRAT, PGRMC1, RNF128, FASN, ABHD5, TF, DOP1B, ELOVL5, KRT79, ACTN1, GABARAPL1, ACOX2, GAL, PRXL2A, GPX4, HILPDA

Column: Table_4.xlsx-Sheet1-AD
Genes (246): FAM107A, TM7SF2, ACACB, IDI1, SEMA3G, MOGAT2, TENM4, GABRA4, SLC35G1, PCBD1, EBP, FAM234B, MANEAL, G6PD, PGD, DHRS11, SLC25A17, PIK3C2G, B3GALNT1, BBLN, ACY1, PARVB, PEX3, PDE6A, SC5D, ACP6, C2CD2, COQ6, MOCS2, ZNF493, HIPK2, GGT6, KRT7, MMAB, AIFM1, NEDD9, SUOX, SLC41A1, ADGRL3, MIGA2, DNAJC15, GK, MRPL33, MOCOS, IVD, ANGPTL4, ACAA1, PEX11A, C1QTNF12, TKT, H2AC25, ATP5MC3, PAFAH2, CGNL1, ACSS3, ZNF737, RAP1A, TPM1, SLC50A1, CCL17, FAM171A1, DAPK2, ACLY, TMEM268, PEBP1, HMGCL, RFC1, CD163L1, PIGP, ACYP2, MECR, MOCS1, ECHDC3, CSRP2, MARCKSL1, CAP2, CHI3L2, CCDC57, MCCC1, XAB2, CRACR2B, NDUFC2, ATP5F1E, DBT, ETV4, DUSP16, DNAH17, CHI3L1, KCNJ15, EML6, HSD3B1, SLC26A2, GCSH, SEPTIN6, COX8A, ZBTB44, SMCO4, ECI2, ACSF2, CLYBL, PXMP4, FAHD2B, SVIP, AUH, ITM2A, ZDHHC2, BTD, FAM3C, CISH, MYLK, LOXL1, FZD4, DUSP6, PPM1K, SLC35A2, TRIL, CERS4, GPT2, PKP2, BET1, LDHD, TMEM192, RMDN3, CPEB4, GFRA1, FDPS, MCRIP2, TINAGL1, KNSTRN, MT-ND4L, PANK1, TMEM254, PLPP1, UQCRQ, PKLR, CMTM8, HIBCH, HINT2, DDAH1, DHRS9, SLC43A2, FDFT1, PCP4L1, ALDH1L1, AKR1C3, MT-CYB, SLC39A8, PNLDC1, MT-CO1, HIBADH, DNAJA1, MVK, DUSP4, MT-ND3, MT-CO2, CNDP2, NR1H3, MT-ATP6, ZBED3, FADS6, UNG, SLC40A1, ULK4, ALDH3B2, PC, SECISBP2L, TMED5, CNKSR3, GMDS, RPH3AL, TTC39B, RAB15, EPHX1, MT-ND2, DHRS7B, MGAT1, CPD, CPT2, ALAS1, GCLM, NEK8, NXPH4, ENC1, RNASET2, TST, RCL1, PCCB, SPTBN5, FNBP1L, CD59, AKR1A1, RILP, ANKRD65, SEC22B, MT-ND4, PIR, ABHD6, SLC44A3, RBM47, ATP5MK, PRDX2, NFU1, NNAT, HBEGF, MT-ATP8, UQCRB, ISOC1, CYP2R1, MERTK, ACADVL, UBE2QL1, DTX4, MT-ND5, TSKU, SYN2, ECI1, PDHA1, MFAP3L, LTBP2, CDK5RAP1, ECH1, TFRC, MPC1, POMT1, ASPH, SORBS2, CHCHD10, B4GALT5, SUSD4, ZDHHC9, HADH, ACAD8, DSG2, COXFA4, LPCAT3, MT-ND6, ABHD12B, SIL1, NPL, GLRX, COX5B, YARS2, GLDC, ANKDD1A, CHPT1, MPC2

Column: Table_4.xlsx-Sheet1-Pso
Genes (26): SMIM20, CSTB, GPX3, CDKN1C, PPARGC1A, INPPL1, CREG1, CEACAM1, ZBTB16, ZNF726, SORD, ABTB2, CUX2, SERPINF1, HYCC1, TRMT44, ACOT4, FKBP5, PGM1, S1PR3, PFN2, AZGP1, RETREG1, UCP2, TENT5C, SLC27A2
